Paper: PMC7182024 (part 2 of 3)
Gene lists read by software from the paper's tables and supplementary files (Rummagene). Names were converted to human gene symbols, whatever the organism studied; row order is not kept.

Column: peerj-08-8911-s008.xlsx-mRNA-Unnamed_2
Caption: in HCs vs. HPs and HCs vs. ECs are shown in Tables S3 and **S4**  Lists of DE mRNAs and lncRNAs in HCs vs. elite controllers (ECs)  Click here for additional data file
Genes (2318): AAAS AASDH ABCA2 ABCA7 ABCB8 ABCB9 ABCC4 ABCC5 ABCF3 ABHD14B ABHD18 ABHD2 ABHD3 ABHD5 ABI1 ABI3 ABLIM3 ABR ABTB3 ACAA1 ACACA ACADM ACBD5 ACD ACE ACIN1 ACOT7 ACOX1 ACP3 ACSF2 ACSF3 ACSL1 ACSL4 ACTB ACTG1 ACTN1 ACVR1 ACY1 ADAM12 ADAM19 ADAM22 ADAM28 ADAM8 ADAMTS10 ADAMTSL4 ADARB1 ADAT3 ADCY3 ADCY7 ADD1 ADGRE2 ADGRG1 ADM ADNP ADORA2A ADPRH ADRM1 AFAP1 AFF1 AFF3 AFTPH AGAP1 AGAP5 AGBL2 AGBL3 AGER AGL AGRN AHDC1 AHI1 AHSA1 AIF1 AIFM3 AIG1 AK3 AKAP1 AKAP19 AKAP9 AKIRIN1 AKR1E2 AKT1 AKT2 AKTIP ALDH16A1 ALDH3A2 ALG1 ALG13 ALG8 ALKBH2 ALMS1 AMBRA1 AMD1 AMDHD2 AMPD3 AMT AMZ2 ANAPC11 ANGEL2 ANGPTL6 ANK3 ANKLE2 ANKRD11 ANKRD13B ANKRD16 ANP32E AOAH AP1B1 AP1G1 AP2S1 AP3B1 AP3D1 AP4B1 AP4M1 APAF1 APBA2 APBB3 APH1A APOL1 APOL3 APTX ARAP3 ARF1 ARFGAP1 ARFIP1 ARFIP2 ARFRP1 ARHGAP11A ARHGAP26 ARHGAP32 ARHGAP4 ARHGAP9 ARHGDIA ARHGDIB ARHGEF10 ARHGEF12 ARHGEF4 ARHGEF7 ARHGEF9 ARID4A ARL4A ARL4C ARMC10 ARMC2 ARMC5 ARMC6 ARMCX5 ARNT ARPC1B ARPP19 ARRDC1 ASAH1 ASAH2B ASAP1 ASB1 ASB2 ASB3 ASB8 ASCC1 ASCC2 ASL ASPH ASTE1 ASTN2 ASXL1 ATAT1 ATF2 ATF7IP2 ATG10 ATG4A ATG4C ATG9A ATMIN ATOSA ATP1A1 ATP2A2 ATP2C1 ATP5MC1 ATP5MC2 ATP5MK ATP6AP2 ATP6V0E2 ATP6V1D ATP6V1H ATXN10 ATXN2L ATXN3 AUH AUTS2 AVL9 AVPR1A AZI2 B3GAT1 B4GALT2 BABAM1 BABAM2 BACH1 BACH2 BAG6 BAP1 BARD1 BAZ2A BBS1 BBS9 BBX BCAS4 BCAT2 BCL11A BCL2L1 BCL2L11 BCL2L12 BCL2L13 BCL2L14 BCL2L2-PABPN1 BCL7B BCOR BCR BCS1L BEND2 BEST1 BICDL2 BID BIN1 BIRC2 BIRC5 BKGD BLVRA BMAL1 BMPR2 BNIP2 BPHL BPNT1 BRD4 BRD8 BRF1 BRPF1 BSCL2 BTBD18 BTBD3 BTF3 BTN2A2 BTN3A2 BTN3A3 BTRC BUB1B-PAK6 BUD23 C14orf93 C18orf54 C19orf12 C19orf25 C19orf47 C19orf53 C1QA C1QB C1QC C2 C2CD2 C2orf15 C3orf18 C3orf52 C5AR1 C6orf163 C7orf25 C8G C8orf58 C9orf72 CABP4 CACNA1H CACNA2D2 CACNB1 CACNB3 CACYBP CALCOCO1 CALML4 CAMK2G CAMKK2 CAMSAP2 CAMSAP3 CANX CAP1 CAPG CAPN10 CAPN3 CAPRIN2 CAPZB CARHSP1 CASK CASP10 CASP2 CASP3 CASQ1 CAVIN2 CBFA2T2 CBFA2T3 CBLB CBY1 CC2D1B CCAR1 CCDC12 CCDC124 CCDC125 CCDC13 CCDC136 CCDC138 CCDC142 CCDC157 CCDC159 CCDC43 CCDC57 CCDC59 CCDC61 CCDC66 CCDC88A CCDC92 CCHCR1 CCM2 CCNA2 CCNB1IP1 CCND3 CCNE1 CCNG1 CCNY CCP110 CCR2 CCSER2 CCT3 CCT6B CCT7 CD14 CD151 CD28 CD300LF CD33 CD44 CD47 CDC14A CDC14B CDC25B CDC27 CDC42EP2 CDCA8 CDH23 CDIN1 CDIPT CDK11A CDK11B CDK13 CDK16 CDK17 CDK18 CDK5RAP2 CDKN1B CDKN2A CEACAM1 CELF1 CELF2 CENPK CENPL CENPT CEP131 CEP170B CEP57 CEP57L1 CEP63 CEP78 CEP85 CERS2 CERS4 CERS5 CERT1 CES1 CFAP119 CFB CFL1 CHADL CHAMP1 CHD1L CHD2 CHD4 CHD8 CHD9 CHEK2 CHI3L2 CHID1 CHKA CHRM3 CIITA CIMAP1B CISH CIZ1 CLASP1 CLASP2 CLCN3 CLDN15 CLDN9 CLDND1 CLIC1 CLINT1 CLIP4 CLK2 CLN3 CLN5 CLN8 CLPTM1L CLUH CMC2 CMKLR1 CMTM3 CMTR2 CNKSR2 CNN2 CNOT10 CNOT2 CNOT4 CNP CNPPD1 CNPY3 CNTRL COASY COBLL1 COG2 COL18A1 COL27A1 COL6A3 COL8A2 COMMD6 COPB1 COPRS COPS4 COPS7A COPS7B COQ2 COQ7 COQ8B CORO1A CORO1B CORO1C CORO7 COTL1 COX5A CPEB2 CPM CPNE1 CPSF4 CPSF7 CRBN CREB1 CREB3L4 CRELD2 CREM CRK CRLS1 CRTC1 CRYZ CS CSDE1 CSF2RA CSNK1E CSNK1G1 CSTF2 CTDP1 CTDSPL CTDSPL2 CTNNB1 CTNND1 CTPS2 CTSB CTTN CTU2 CUL1 CX3CR1 CXCR6 CXXC4 CXorf38 CYB561 CYBC1 CYBRD1 CYFIP2 CYP20A1 CYP2D6 CYP4F22 CYP4F3 CYRIB CYTH1 DAB2 DAGLB DALRD3 DAPK1 DAPK2 DAZAP2 DCAF1 DCAF11 DCAF6 DCAF8 DCK DCLRE1C DCUN1D2 DCUN1D4 DDB2 DDN DDR1 DDX1 DDX11 DDX19B DDX24 DDX31 DDX39B DDX3X DDX5 DDX59 DEDD2 DEF8 DENND1C DEPDC5 DEPTOR DERA DERL1 DERL2 DET1 DGCR8 DGKA DGKG DGLUCY DHPS DHRS13 DHTKD1 DHX30 DIABLO DIAPH1 DIP2C DIPK1A DLG1 DLG3 DLGAP1 DLGAP4 DLGAP5 DMAP1 DMTF1 DMTN DNAAF10 DNAAF11 DNAJA3 DNAJB6 DNAJC11 DNAJC2 DNAJC7 DNAL1 DNASE1L1 DNM1L DNM3 DNMT3A DOCK8 DOCK9 DOK1 DOK3 DONSON DOP1A DPF2 DPH5 DPP3 DPY19L4 DRAP1 DRC10 DRC2 DRC3 DRC4 DRG2 DSC1 DSE DSN1 DST DTHD1 DTNB DTNBP1 DTX2 DTX4 DUS2 DUSP22 DUSP6 DVL2 DYNC1H1 DYNC1I2 DYRK1A DYRK1B DYSF EBF4 ECHDC1 ECSIT ECT2 EDA EDAR EEF1A1 EEF1B2 EEF1D EFCAB12 EFTUD2 EGFL8 EHBP1L1 EHMT2 EIF2AK2 EIF2B4 EIF3B EIF3CL EIF3E EIF3K EIF4B EIF4G3 EIF5A EIPR1 ELAC2 ELMO2 ELMO3 ELOC ELP2 ELP3 ELP5 EML4 EMSY ENDOV ENKUR ENO3 ENOPH1 ENOSF1 ENOX2 ENSA ENTPD4 ENTPD6 EOGT EOLA1 EP400 EPB41 EPB41L2 EPB41L5 EPC2 EPHB6 EPHX1 EPHX2 EPS15L1 EPS8 ERBIN ERCC6L ERGIC3 ERI2 ERI3 ERMARD ERVK3-1 ESR1 ESRRA ETV7 EVC2 EVI2B EVL EWSR1 EXD2 EXOC3 EXOSC2 EYA3 EZH1 EZH2 F13A1 F5 FAAP20 FAAP24 FAH FAM107B FAM111A FAM111B FAM114A2 FAM135A FAM13A FAM149B1 FAM217B FAM219A FANCA FANCM FARP1 FARP2 FASTK FASTKD2 FASTKD4 FAU FBXL13 FBXL17 FBXO38 FCGR1A FCGR3B FCGRT FCHO1 FCMR FCSK FDFT1 FDXR FECH FERRY3 FES FGFR1 FGGY FIGNL1 FIRRM FKBP1A FKTN FLNB FLT3LG FMN1 FMR1 FOS FOXM1 FOXP1 FOXP4 FOXRED2 FRMD3 FRMD8 FRYL FSBP FUT8 FXR1 FXYD5 FYB1 FYCO1 G2E3 G6PD GAB3 GALK1 GALK2 GALNS GALNT10 GAREM2 GATD3 GCC2 GCFC2 GCOM1 GEMIN2 GFI1B GGNBP2 GGPS1 GIGYF2 GIMAP1-GIMAP5 GIMAP4 GIPC3 GIT1 GLIPR1L2 GLIPR2 GLT1D1 GLUL GLYCTK GLYR1 GMPR2 GNAI2 GNB1 GNE GNG2 GNL3 GNPDA1 GOLGA2 GOLGA6L10 GOLGA6L4 GOSR2 GP1BB GPAA1 GPANK1 GPAT3 GPBAR1 GPR108 GPR171 GPRASP1 GPS1 GPSM1 GPSM3 GRAMD1B GRB2 GRINA GRN GRSF1 GSDMB GSE1 GSKIP GSN GSS GTF2A2 GTF2H1 GTF2H2C GTF2IRD2 GTF3C2 GTPBP2 GTPBP8 GUCY1A1 H2BC11 H2BC18 HACE1 HADHA HADHB HAGH HARS1 HARS2 HAUS4 HAUS8 HBA2 HCK HCLS1 HDAC10 HDAC11 HDAC5 HDAC6 HDAC8 HDGFL2 HDLBP HEATR5A HECTD4 HERC6 HEXD HGS HHAT HIGD1A HIPK1 HIPK3 HIVEP1 HK3 HLA-A HLA-DMB HLA-DQB1 HM13 HMBOX1 HMGB1 HMGB3 HMGN2 HMGXB4 HMOX2 HNRNPAB HNRNPC HNRNPH1 HNRNPH2 HOXB3 HPCAL4 HPGD HPS1 HPS5 HPSE HSD17B4 HSDL2 HSP90AB1 HSPA8 HSPA9 HTATSF1 HVCN1 HYAL2 HYCC1 HYOU1 IARS1 IBTK IDH1 IDH3G IFI6 IFIT2 IFITM1 IFITM2 IFNLR1 IFRD1 IFT122 IFT172 IFT20 IFT52 IFT74 IFT80 IGF1R IGFL2 IKBKG IKZF1 IKZF2 IKZF3 IKZF4 IL12RB1 IL12RB2 IL17RC IL18RAP IL1RAP IL32 IL4I1 IL7R IMMP1L IMMT IMPA1 IMPDH1 INCENP INF2 INO80B INO80D INPP4A INPP4B INPP5A INSIG1 INSR INTS15 INTS3 INTS6L IP6K2 IPCEF1 IPO11 IPPK IQCE IQCN IQSEC2 IRAK1 IRF3 IRF5 IRF7 IRF9 IST1 ITFG1 ITGA2B ITGB1BP1 ITGB2 ITGB3 ITM2C ITPR1 ITPRID2 JADE1 JAML JCHAIN JDP2 JMJD7-PLA2G4B JRK JUP KANSL1 KBTBD4 KCNA2 KCNC1 KCNK7 KCNMB1 KCTD15 KCTD17 KCTD7 KDM2B KDM3A KDM5B KDM5D KDM6A KDM8 KIAA0040 KIAA0232 KIAA0586 KIAA0753 KIAA1191 KIAA1586 KIAA1671 KIF13B KIF1B KIF21A KIF21B KIF22 KIF26A KIF2A KIZ KLC1 KLC2 KLHL2 KLHL24 KLHL31 KLHL32 KMT5C KPNA5 KPNB1 KRABD2 KRABD4 KRABD5 KRIT1 KTN1 KXD1 L3MBTL1 L3MBTL3 LACC1 LAIR1 LARGE2 LARP1 LARP1B LARP4 LARP7 LARS1 LBR LCLAT1 LCOR LCP1 LEPR LGALS9 LIG1 LILRA1 LILRA2 LILRB1 LILRB2 LILRB3 LIMA1 LIMK2 LIMS1 LIMS3 LIN54 LINS1 LIPC LIPT1 LITAF LMBR1 LMF1 LMLN LMNA LMO7 LONP1 LPIN1 LRP8 LRRC20 LRRC27 LRRC8D LRRFIP2 LRRN3 LSM12 LSM14B LTA LTBP1 LTO1 LUC7L3 LY6E LY6G6F LYPLA1 LYSMD2 LYSMD4 LZTFL1 LZTS1 MACF1 MADD MAEA MAF MAGED2 MAGED4B MANBA MAP1LC3A MAP2K3 MAP3K4 MAP3K7 MAP3K7CL MAP3K9 MAP4 MAP4K2 MAP4K3 MAP4K4 MAP7 MAPDA MAPK7 MAPK8 MAPK9 MAPKAPK3 MAPRE2 MARK2 MAST4 MASTL MATCAP2 MATK MATR3 MAZ MBNL2 MBOAT7 MBP MCCC1 MCM3 MCM8 MCPH1 MCTP1 MDC1 MDGA1 MDH2 MDP1 MEA1 MED14 MED16 MED17 MED23 MED24 MEF2A MEF2B MEF2C MEGF8 MEMO1 MEN1 METTL13 METTL25B METTL8 MEX3D MFAP3 MFAP3L MFGE8 MFN2 MFSD12 MGA MGAT4B MIA3 MICAL2 MICB MICOS13 MIER2 MIGA1 MIMS1 MINK1 MIS12 MISO1 MKNK2 MLH1 MLH3 MLLT10 MLX MME MOB3A MON1A MON1B MON2 MORF4L2 MPIG6B MPND MPPE1 MPST MPV17 MR1 MRFAP1 MROH1 MROH6 MRPL15 MRPL22 MRPL35 MRPL55 MRPS27 MRTFB MS4A1 MS4A7 MSANTD2 MSH5 MSH6 MSL3 MSN MSRB3 MTA3 MTCL3 MTERF4 MTF2 MTFR1L MTG1 MTHFR MTMR1 MTMR4 MTNAP1 MTRES1 MTRF1L MTRR MTX3 MUTYH MVK MXRA7 MYADM MYB MYBPC3 MYC MYCT1 MYL6 MYL6B MYLK MYO15B MYO5A MYO7A MYO7B MYOF MYOM2 MYRF MZF1 N4BP2L2 NAA10 NAA60 NAAA NACA NAIP NAP1L1 NAPRT NARF NAT9 NAV1 NBAS NBEA NBL1 NBN NBPF11 NCALD NCAPG2 NCAPH NCDN NCEH1 NCKAP1L NCOA4 NCOR2 NDOR1 NDRG2 NDST1 NDUFAF7 NDUFB5 NDUFB6 NDUFC1 NDUFS1 NEDD1 NEDD4L NEDD9 NEIL1 NEIL2 NEK1 NEK4 NEK6 NELL2 NEU3 NF2 NFE2L2 NFIA NFIC NFIX NFKBID NFKBIZ NFRKB NFS1 NFU1 NFXL1 NFYC NHERF1 NHERF2 NHLRC3 NHLRC4 NHSL2 NIBAN2 NIBAN3 NICOL1 NIF3L1 NIN NIPA1 NKAPD1 NKIRAS1 NLRC4 NLRP1 NLRP3 NLRX1 NMNAT3 NOAZFP NOL4L NOL8 NOLC1 NOMO2 NONO NOP2 NPFF NPIPA8 NPIPB12 NPIPB4 NPL NQO2 NR2C1 NR3C1 NR4A1 NR4A3 NRDC NRF1 NRIP1 NRL NRM NSD2 NSMCE1 NT5C3A NT5C3B NT5E NTAQ1 NUB1 NUCB2 NUDT16L1 NUDT2 NUMB NUMBL NUP214 NUP54 NUP58 NUP85 NUP98 NUSAP1 NVL NXPE3 OAT OBSCN OCIAD1 OGA OGDH OGFOD2 OGG1 OLFML2A OPA1 OR4D1 ORC4 ORC6 OS9 OSBPL2 OSBPL8 OSBPL9 OSCAR OSGEPL1 OTUD5 P2RX5 P2RY11 P2RY6 P4HA1 P4HB PABPC1L PACSIN1 PAICS PAK1 PAK4 PALLD PALM2AKAP2 PAM PAQR4 PAQR6 PARD6A PARK7 PARP10 PARP3 PARVG PAXBP1 PBDC1 PBRM1 PBX1 PBX3 PCBP4 PCCA PCED1A PCGF5 PCK2 PCLAF PCNA PCSK5 PCYT2 PDCD1 PDCD2 PDCD4 PDE4B PDE4DIP PDE6B PDE6D PDE8A PDGFD PDLIM7 PDP1 PDXDC1 PDXK PEAR1 PELI2 PELP1 PEPD PEX12 PEX16 PEX5 PF4 PFDN1 PFKFB3 PFKM PGAP1 PGM3 PHACTR1 PHACTR2 PHACTR4 PHB1 PHB2 PHETA1 PHF12 PHF20L1 PHF3 PHF6 PHF7 PHLDB2 PHOSPHO1 PHRF1 PI4KB PICALM PID1 PIGB PIGG PIGK PIGN PIGV PIK3CB PIK3CD PIK3R5 PILRA PILRB PIN4 PIP5K1A PISD PKHD1L1 PKIA PKMYT1 PKN2 PKNOX1 PKP4 PLA2G15 PLA2G6 PLAUR PLCB1 PLCB3 PLCD1 PLCG2 PLCH1 PLCH2 PLCXD1 PLD2 PLD3 PLEC PLEKHA2 PLEKHA5 PLEKHA8 PLEKHB2 PLEKHG4 PLEKHG5 PLIN3 PLIN4 PLOD2 PLPPR2 PLXNB2 PML PMPCA PMS1 PMS2 PNKP PNPLA6 POC1A POC1B POC5 POF1B POLD1 POLD2 POLE POLG POLH POLI POLL POLR1C POLR2B POLR2E POLR2H POLR2M POLR3E POLR3H POMT1 POP1 POR PORCN POT1 POU2F1 POU2F2 PPA2 PPAN PPARD PPARGC1B PPBP PPFIBP1 PPIG PPIP5K1 PPM1K PPOX PPP1R12A PPP1R12B PPP1R18 PPP1R21 PPP1R3E PPP1R3F PPP1R7 PPP4R3A PPP6C PPP6R2 PPP6R3 PQBP1 PRDM10 PRDM2 PREB PRICKLE3 PRIMPOL PRKAR1A PRKAR2A PRKAR2B PRKCH PRKRA PRMT5 PRPF40B PRPS1 PRPS2 PRR13 PRR5-ARHGAP8 PRR5L PRRC2C PRRT2 PRSS12 PRXL2B PSD PSEN1 PSEN2 PSIP1 PSMA4 PSMC5 PSMD1 PSMD13 PSMD2 PSMD8 PSMD9 PSME2 PSME3 PSME3IP1 PSMG1 PSMG3 PSTK PTBP1 PTBP2 PTCH1 PTER PTGES3L-AARSD1 PTGR2 PTK2 PTMA PTP4A1 PTPN18 PTPN22 PTPN6 PTPRA PTPRM PTPRO PUF60 PUS7L PXK PYCR1 PYM1 QDPR QKI QTMAN R3HDM1 R3HDM2 RAB15 RAB18 RAB30 RAB34 RAB37 RAB43 RAB5B RABL2A RABL2B RAC2 RACGAP1 RACK1 RAD17 RAD23B RAD51 RAD51B RAD51D RAD52 RAE1 RAF1 RALGDS RAN RANBP1 RANGAP1 RAP1B RAP2C RAPGEF2 RAPGEF6 RAPGEFL1 RAPH1 RARA RARB RASA4 RASA4B RASGRP2 RASGRP4 RASSF2 RASSF3 RBBP4 RBBP7 RBCK1 RBFA RBL2 RBM17 RBM23 RBM33 RBM39 RBM47 RBM4B RBM6 RBMS3 RBPJ RCAN1 RCBTB2 RCC1 RECQL RECQL4 RELA REST REXO2 RFC4 RFESD RFFL RFX3 RFXANK RGPD1 RGPD5 RGPD8 RGS12 RHBDD1 RHBDL1 RHOC RHOH RHOT1 RIC1 RIC3 RIC8A RIF1 RIPOR2 RMP64 RNF10 RNF103-CHMP3 RNF111 RNF13 RNF130 RNF145 RNF17 RNF214 RNF32 RNF4 RNF43 RNPS1 RO60 RPE RPGR RPL10 RPL12 RPL15 RPL17 RPL17-C18orf32 RPL21 RPL23A RPL26 RPL30 RPL31 RPL35A RPL36 RPL36A-HNRNPH2 RPL38 RPL5 RPL6 RPL7 RPL7A RPLP0 RPS10 RPS10-NUDT3 RPS14 RPS19 RPS2 RPS26 RPS27L RPS3A RPS4Y1 RPS6 RPS6KA1 RPS6KA2 RPS6KA3 RPS6KC1 RPS9 RPSA RPTOR RPUSD1 RRN3 RSBN1 RSKR RSPO4 RSRP1 RTEL1 RTF2 RTKN2 RTN2 RTN3 RUFY1 RUFY2 RUNX2 RWDD4 SAAL1 SALL2 SAMD3 SAMD4A SAMD4B SAMD9 SAP130 SAP18 SAT1 SBNO2 SCAF8 SCAMP4 SCAND1 SCFD1 SCLT1 SCMH1 SCML1 SCO2 SCP2 SCRN1 SCYL1 SCYL3 SDAD1 SDCBP SDHD SEC14L1 SEC14L2 SEC14L5 SEC16A SEC23B SECISBP2L SECTM1 SELENOI SELENOW SEMA4D SEMA6C SENP5 SENP6 SENP7 SENP8 SEPTIN5 SEPTIN7 SEPTIN9 SERF2 SERPINB6 SERPINB8 SERPINE2 SETD3 SETD6 SETDB1 SGSM1 SH2B1 SH3BGRL2 SH3BP2 SH3BP4 SHISA5 SHKBP1 SHMT1 SHPRH SIGIRR SIGLEC10 SIN3A SIPA1L1 SIPA1L2 SIRAL2 SIRPA SIRPB1 SIRPG SIRT6 SIX5 SKIL SKOR1 SKP2 SLAMF1 SLAMF7 SLBP SLC10A3 SLC11A2 SLC12A6 SLC12A9 SLC14A1 SLC16A7 SLC1A7 SLC20A2 SLC22A31 SLC22A4 SLC22A5 SLC24A4 SLC25A10 SLC25A13 SLC25A14 SLC25A19 SLC25A22 SLC25A23 SLC25A3 SLC25A30 SLC25A35 SLC25A39 SLC26A11 SLC27A3 SLC29A1 SLC29A2 SLC2A9 SLC30A6 SLC33A1 SLC35A1 SLC35A2 SLC35A3 SLC35F3 SLC35H1 SLC37A3 SLC37A4 SLC38A5 SLC38A7 SLC38A9 SLC39A1 SLC39A11 SLC39A9 SLC3A2 SLC43A3 SLC44A1 SLC49A3 SLC4A5 SLC4A7 SLC52A2 SLC61A1 SLC6A12 SLC6A6 SLC7A8 SLC8A1 SLC8B1 SLC9A6 SLFN11 SLFN13 SLK SLTM SMARCA4 SMARCB1 SMARCC2 SMARCD2 SMARCE1 SMC2 SMC4 SMG1 SMG6 SMG7 SMIM29 SMIM7 SMN1 SMOX SMPD4 SMUG1 SMURF1 SNED1 SNRPD2 SNRPN SNUPN SNX1 SNX14 SNX16 SOCS2 SOD2 SON SOS1 SP140L SPARC SPATA13 SPATS2L SPCS2 SPECC1 SPECC1L SPG7 SPHK2 SPI1 SPIDR SPIN3 SPN SPRED3 SPRY1 SPTAN1 SREBF1 SRGAP2 SRP9 SRPK2 SRRT SRSF2 SRSF4 SRSF5 SSBP3 SSH1 SSR4 SSTR3 ST3GAL3 ST6GAL1 ST7 STAG1 STAG2 STAG3 STARD3 STARD3NL STAT6 STC2 STIM2 STIMATE-MUSTN1 STK24 STK25 STK3 STK32C STK33 STK4 STOML1 STRADA STRADB STRC STRN3 STT3A STUB1 STX3 STXBP2 SUCO SUMO1 SUN1 SUOX SUSD3 SYK SYNE1 SYNGAP1 SYNJ1 SYNM SYNRG SYTL2 SYTL4 SYVN1 TAB3 TACC1 TAF1A TAF1C TAL1 TANGO2 TARBP2 TATDN1 TBC1D1 TBC1D13 TBC1D15 TBC1D17 TBC1D19 TBC1D2 TBC1D22A TBC1D24 TBC1D31 TBC1D3H TBC1D3L TBC1D4 TBC1D5 TBC1D8 TBCB TBCCD1 TBCE TBCK TBL3 TBP TBX19 TBXAS1 TCEAL4 TCEAL8 TCF20 TCF3 TCF4 TCF7 TCF7L2 TCOF1 TDRD15 TDRD3 TEAD1 TECPR1 TEDC1 TEN1 TENT2 TENT5A TERF2 TESK2 TESMIN TFEB TFEC TFG TFIP11 TGFBR3 TGFBRAP1 THAP6 THOC3 THOC6 THRA THTPA THUMPD3 TIAM1 TIGD6 TIMM50 TIMP1 TIMP2 TJP2 TK2 TKTL1 TLK2 TLR10 TLR4 TLR8 TM2D2 TM2D3 TM4SF19 TM7SF2 TMBIM1 TMBIM4 TMBIM6 TMC6 TMEM106B TMEM120A TMEM120B TMEM14C TMEM177 TMEM182 TMEM185A TMEM192 TMEM204 TMEM219 TMEM222 TMEM230 TMEM25 TMEM259 TMEM63B TMEM71 TMEM87A TMEM8B TMEM91 TMEM94 TMPO TMSB4X TMTC1 TMTC2 TMUB2 TNFAIP8 TNFRSF10C TNFRSF25 TNFRSF8 TNFSF12-TNFSF13 TNIP1 TNIP2 TNKS TNNI2 TNPO1 TNPO2 TNPO3 TNRC6A TOGARAM1 TOLLIP TOP6BL TOR1AIP1 TPM2 TPP1 TPRA1 TPRKB TPST2 TPX2 TRA2B TRAF1 TRAF3 TRAF5 TRAIP TRAPPC13 TREML1 TREX1 TREX2 TRIB2 TRIM16 TRIM2 TRIM24 TRIM27 TRIM39 TRIM46 TRIM65 TRIM69 TRIM8 TRIT1 TRMT13 TRMT61A TRMU TRPS1 TSC1 TSC2 TSC22D1 TSC22D3 TSEN15 TSEN2 TSEN34 TSNARE1 TSPAN14 TSPAN3 TSPO TSPOAP1 TSTD1 TTC1 TTC12 TTC24 TTC3 TTC39C TTC8 TTF2 TTI2 TTK TTLL3 TTLL7 TUBB TUBB1 TUBD1 TUBGCP2 TUFT1 TWNK TXN2 TXNDC11 TXNRD1 TYK2 TYMP TYW1B UAP1 UBA3 UBA5 UBA52 UBALD1 UBAP1L UBAP2 UBAP2L UBE2D3 UBE2F UBE2I UBE2V1 UBE3A UBL7 UBN1 UBQLN1 UBXN11 UBXN6 UCK1 UCKL1 UCP2 UGP2 UHRF1 ULK3 UNC13B UPF3B UROD USF1 USP11 USP19 USP21 USP25 USP30 USP39 USP40 USP45 USP8 UTP4 UTY UVSSA VAMP7 VAPB VAV2 VCAN VCL VDR VIPR1 VIPR2 VKORC1L1 VMO1 VPS35L VPS45 VPS50 VPS8 VSIG1 VWA5A WAC WASF3 WASHC2C WBP1 WDFY3 WDR18 WDR20 WDR25 WDR38 WDR44 WDR45 WDR47 WDR6 WDR74 WDR90 WDSUB1 WNT10B WWOX XAF1 XIAP XPC XRCC4 YEATS4 YIF1A YIPF3 YIPF6 YJEFN3 YPEL5 YY1AP1 ZBED1 ZBTB18 ZBTB21 ZBTB35 ZBTB40 ZBTB44 ZBTB45 ZBTB46 ZC3H10 ZC3H14 ZC3H8 ZC3HC1 ZCCHC10 ZCCHC9 ZDHHC1 ZDHHC11 ZDHHC16 ZDHHC6 ZDHHC9 ZEB2 ZFAND2B ZFAND6 ZFAT ZFHX3 ZFP37 ZFP64 ZFP90 ZFYVE1 ZFYVE16 ZFYVE27 ZFYVE28 ZFYVE9 ZGPAT ZGRF1 ZHX3 ZKSCAN1 ZKSCAN3 ZKSCAN5 ZKSCAN7 ZMIZ2 ZMYM3 ZMYND11 ZNF148 ZNF155 ZNF16 ZNF17 ZNF18 ZNF185 ZNF195 ZNF197 ZNF202 ZNF207 ZNF223 ZNF226 ZNF227 ZNF248 ZNF253 ZNF263 ZNF268 ZNF286A ZNF300 ZNF302 ZNF320 ZNF322 ZNF324B ZNF326 ZNF329 ZNF331 ZNF33A ZNF341 ZNF343 ZNF346 ZNF354A ZNF366 ZNF384 ZNF385A ZNF418 ZNF419 ZNF432 ZNF438 ZNF439 ZNF446 ZNF451 ZNF461 ZNF468 ZNF473 ZNF497 ZNF502 ZNF516 ZNF528 ZNF532 ZNF546 ZNF550 ZNF559 ZNF568 ZNF576 ZNF577 ZNF580 ZNF611 ZNF615 ZNF620 ZNF638 ZNF655 ZNF664 ZNF668 ZNF674 ZNF682 ZNF691 ZNF7 ZNF701 ZNF724 ZNF74 ZNF772 ZNF774 ZNF780B ZNF793 ZNF81 ZNF85 ZNF850 ZNF875 ZNF883 ZNF91 ZNG1A ZNG1E ZNG1F ZSCAN2 ZSCAN30 ZSCAN32 ZSWIM8 ZYX
